Paper: PMC12563243
Gene lists read by software from the paper's tables and supplementary files (Rummagene). Names were converted to human gene symbols, whatever the organism studied; row order is not kept.

Column: ijms-26-10003.nxml-Table_4-Gene
Genes (25): SNCA, CAMK2A, PRKCD, YWHAZ, PAX6, MAPK8, NFKBIA, CX3CL1, YAP1, PRKCG, EGR1, GRIA1, CDC42, IGF1, PTPRC, NRXN1, CRH, SOX9, CLU, CALM1, GRIN2A, NRP1, FBXW7, PPP2CA, CXCR4
